Paper: PMC7250905
Source: Rummagene, which extracts columns of genes from supplementary tables. Genes are given as human symbols even where the study used another organism, and not in the table's order.

Column: 41598_2020_65518_MOESM1_ESM.docx-0-Gene; 41598_2020_Article_65518.nxml--Gene_symbol
Caption: genes involved in the significant up- and downregulation pathways are listed in Supplementary Table **S2**  Supplementary table
Genes (17): MAPK8 CTNNB1 JUN MYC CDK1 ESR1 SMAD3 FOS TP53 PLK1 NFKB1 CDKN1A HSP90AA1 RAC1 AKT1 FOXO1 E2F1

Column: 41598_2020_Article_65518.nxml--Unnamed_0
Caption: the corresponding molecular interaction database (Fig. 5a). Seventeen key genes with the top degree (>**2**)  The top genes ranked by degree over 20 in PPI analysisAKT1TP53JUNESR1HSP90AA1CDKN1ACDK1RAC1NFKB1SMAD3CTNNB1MAPK8MYCFOSE2F1PLK1FOXO1
Genes (37): GOLGA8O FGF19 LCN12 PRR9 FGD3 SLC16A7 GASK1B KCNIP2 TNFSF10 CT45A1 ZNF556 MLC1 PRR15L ARC RFPL4AL1 FMR1NB LBH CHST4 GBP4 DEFB131B NEFM ITK EDDM13 TEX19 PRSS55 MXRA5 RFPL4A CCL26 SERPINA7 HSPA6 VASH1 ALDH3B2 UGT1A6 PCSK9 KRTAP2-3 CD300LB JMJD7
